Paper: PMC6163624
Source: Rummagene, which extracts columns of genes from supplementary tables. Genes are given as human symbols even where the study used another organism, and not in the table's order.

Column: sensors-18-02857.nxml--Feature_Number
Caption: PRIDE dataset, since their correlation values were consistently above 0.75 in all 23 users. **Table 6**  Results of the correlation matrix analysis for feature selection in the extended PRIDE dataset. Only removed features are shownF1F3F5F7F10F11F15F17F18F20F21
Genes (6): F10, F11, F3, F5, F7, MAMLD1
